Gene lists read by software from the paper's tables and supplementary files (Rummagene). Names were converted to human gene symbols, whatever the organism studied; row order is not kept.

Genes (106): PDCD4, GSK3B, DDIT3, CDK1, CTSH, SIRPG, IFNA4, IFIH1, GCG, HNF4A, IL21, CCL4, TUBB, PPP1CA, MTOR, IL10, HMOX1, GUSB, HPRT1, KIF5A, TLR3, OAS2, KCNQ1, IMMT, CCDC88A, MAPK7, IRF3, PDX1, IFI16, SLC30A1, CREB3L3, CCL3, HNF1B, IFNB1, FAS, IL2RA, IL15, ACTB, CAMK2G, SST, NMI, MAPK1, PTPN22, G6PD, DISC1, CCL5, AKT1, EIF2AK3, RNF180, CASP1, FASLG, CASP8, IL1B, CTLA4, MX1, NEUROD1, GAPDH, ATF4, CTRB2, XBP1, CXCL10, FOXA2, CXCL8, ORMDL3, TCF7L2, MAPK3, HLA-DOA, IL6, SREBF1, NFKB1, EIF2AK2, TNFAIP3, TLR7, CSF2, TXNIP, DNAJC3, CDK2, IFNG, TLR9, BCL2, IL1RN, ERBB4, JUN, STAT1, IRF1, CCL2, TNF, WFS1, INS, PCNT, IGF2BP2, SKAP2, ERN1, PDE4B, GK, GRB2, CAPN10, HNF1A, HLA-A, CXADR, IRF7, NCOR1, GLIS3, HHEX, RIGI, PPP2R1A
Column: supp_db14-1020_DB141020SupplementaryData2.xlsx-NanoString_Human_Gene_Codeset-Gene_Name; supp_db14-1020_DB141020SupplementaryData2.xlsx-Exp_1_NanoString_values-Normalized_gene_expression_values_NanoString_Experiment_1; supp_db14-1020_DB141020SupplementaryData2.xlsx-Exp_2_NanoString_values-Normalized_gene_expression_values_NanoString_Experiment_2; supp_db14-1020_DB141020SupplementaryData2.xlsx-Exp_3_NanoString_values-Normalized_gene_expression_values_NanoString_Experiment_3; supp_db14-1020_DB141020SupplementaryData2.xlsx-In_vitro_NanoString_values-Normalized_gene_expression_values_NanoString_cultured_human_islets
Caption: Supplementary Data

Paper: PMC4375078
